Gene lists read by software from the paper's tables and supplementary files (Rummagene). Names were converted to human gene symbols, whatever the organism studied; row order is not kept.

Genes (29): CBLB, CD274, DACH1, DDB2, ETS1, ETV4, KRAS, MAD1L1, MAFG, MAML2, MAP3K8, MCF2, NET1, NMI, P4HB, PDCD4, PEG10, PELP1, PIGU, RAB25, RAB6C, RAB9A, RAP1A, RASSF1, RUNX2, SET, SOX4, ZEB2, ZNF875
Column: mtm201420-s4.docx-0-Oncogene
Caption: integration sites were found near the oncogenes such as LMO2, EVI1, or HMGA2 (see **Supplementary Table S3**)  Click here for additional data file

Paper: PMC4441046
